Paper: PMC11605363
Gene lists read by software from the paper's tables and supplementary files (Rummagene). Names were converted to human gene symbols, whatever the organism studied; row order is not kept.

Column: CCR3-12-e9611.nxml-TABLE_3-OMIM
Genes (30): ACOX1 ACTG1 BCAS3 BPTF CCDC40 EXOC7 FDXR FOXJ1 GH1 HID1 KCNJ16 KCNJ2 MED13 METTL23 MRPL12 NDUFAF8 PTRH2 RAC3 SLC25A10 SLC25A19 SOX9 STRADA TACO1 TANC2 TBX4 TLK2 TMEM94 USH1G WBP2 WDR45B
